Paper: PMC11975176
Gene lists read by software from the paper's tables and supplementary files (Rummagene). Names were converted to human gene symbols, whatever the organism studied; row order is not kept.

Column: CPDD-14-281.nxml-Table_1-Enzyme_transporter
Genes (13): ABCG2, CYP1A2, CYP2B6, CYP2C19, CYP2C8, CYP2C9, CYP2D6, CYP3A4, SLC22A8, SLC35A2, SLC47A1, SLCO1B1, SLCO1B3

Column: CPDD-14-281-s001.pdf-1-Enzyme
Genes (7): CYP1A2, CYP2B6, CYP2C19, CYP2C8, CYP2C9, CYP2D6, SLC35A2

Column: CPDD-14-281-s001.pdf-6-Parameter
Genes (11): ABCG2, CYP1A2, CYP2B6, CYP2C19, CYP2C9, CYP2D6, CYP3A4, SLC35A2, SLC47A1, SLCO1B1, SLCO1B3
